Paper: PMC11354717
Source: Rummagene, which extracts columns of genes from supplementary tables. Genes are given as human symbols even where the study used another organism, and not in the table's order.

Column: ijms-25-08743.nxml-Table_1-Transcription_Factor
Genes (11): ZNF454, ZNF75D, ZNF460, ZKSCAN3, ZNF816, PRDM9, ZNF354A, ZNF148, FOXD3, ZSCAN16, ZNF281

Column: ijms-25-08743.nxml-Table_3-Transcription_Factor
Genes (6): ZBED4, ZNF460, ZNF93, ZNF281, PATZ1, ZNF148
